Paper: PMC6482546
Gene lists read by software from the paper's tables and supplementary files (Rummagene). Names were converted to human gene symbols, whatever the organism studied; row order is not kept.

Column: 40478_2019_709_MOESM2_ESM.docx-0-Primary_antibody
Caption: Lesion classification, antibodies and RNAScope are described in Additional file **2**  Supplementary Methods (DOCX 49 kb)
Genes (6): TGFBR2, MOG, AIF1, DPP4, GFAP, CHI3L1
